Paper: PMC13753593
Gene lists read by software from the paper's tables and supplementary files (Rummagene). Names were converted to human gene symbols, whatever the organism studied; row order is not kept.

Column: mmc1.docx-3-NTRK_gene_fusion_partner_n
Genes (95): AFAP1 AGBL1 AMMECR1 APOL3 ARHGEF2 ATM ATP1A2 BCAN BCR BTBD1 CADM3 CD247 CD74 CEMIP CHST11 CLCNKB CTRC CTSK DAB2IP DDR2 DOT1L EFCAB11 EFNA3 EML4 EPS15 ETV6 FGD3 FMO1 FOXJ2 FRMD3 GKAP1 GRIPAP1 HAUS6 IFT140 IQGAP3 KAT6A KYAT1 LMNA MEF2D MPRIP MTM1 NES NFASC NOS1AP P2RY8 PAN3 PBX1 PDE3B PDIA3 PEAK1 PEAR1 PKIG PLA2G4A PLEKHA6 PPL PRCC PREX1 PTPRG RAB25 RABGAP1L RBPMS RCSD1 SCP2 SCYL3 SEMA4A SFPQ SH2D2A SLC4A10 SMAD3 SMIM15 SND1 SNRPE SOX6 SPG11 SPIN4 SQSTM1 STMN4 STRN STX6 TENM4 TFG TP53 TPCN2 TPM1 TPM3 TPR TRAF2 TRIM24 TRIM63 TUBGCP5 WASF3 ZBTB1 ZBTB7B ZMAT4 ZNF710

Column: mmc1.docx-7-NTRK_gene_fusion_partner_n
Genes (104): AFAP1 AGBL1 ALLC AMMECR1 APOL3 ARHGEF2 ATM ATP1A2 BCAN BCR BTBD1 CADM3 CD247 CD74 CEMIP CHST11 CLCNKB CPLANE1 CTRC CTSK DAB2IP DDR2 DOT1L EFCAB11 EFNA3 EML4 EPS15 ETV6 FGD3 FMO1 FOXJ2 FRMD3 GKAP1 GNAQ GRIPAP1 HAUS6 IFT140 ILDR2 IQGAP3 KAT6A KYAT1 LMNA MEF2D MEX3A MPRIP MTA1 MTM1 NES NFASC NOS1AP P2RY8 PAN3 PBX1 PDE3B PDE8A PDIA3 PEAK1 PEAR1 PKIG PLA2G4A PLEKHA6 PPL PRCC PREX1 PTPRG RAB25 RABGAP1L RBPMS RCSD1 SCP2 SCYL3 SEMA4A SFPQ SH2D2A SLC4A10 SMAD3 SND1 SNRPE SOX13 SOX6 SPG11 SPIN4 SQSTM1 SRGAP2 STMN4 STRN STX6 TAFA2 TENM4 TFG TP53 TPCN2 TPM1 TPM3 TPR TRAF2 TRIM24 TRIM63 TUBGCP5 WASF3 ZBTB1 ZBTB7B ZMAT4 ZNF710
